Paper: PMC12541117
Gene lists read by software from the paper's tables and supplementary files (Rummagene). Names were converted to human gene symbols, whatever the organism studied; row order is not kept.

Column: sj-xlsx-2-alz-10.1177_13872877251375432.xlsx-ST8-Unnamed_12
Genes (1947): A1BG, AAMDC, AARSD1, ABCA2, ABHD14B, ABL1, ABO, ACAA1, ACADM, ACADSB, ACAN, ACE, ACHE, ACOT13, ACOX1, ACP1, ACP5, ACP6, ACRBP, ACRV1, ACTA2, ACVRL1, ACY1, ACY3, ACYP1, ADA, ADA2, ADAM12, ADAM15, ADAM22, ADAM23, ADAM8, ADAM9, ADAMTS1, ADAMTS13, ADAMTS15, ADAMTS16, ADAMTS4, ADAMTS8, ADAMTSL2, ADAMTSL4, ADAMTSL5, ADD1, ADGRB3, ADGRD1, ADGRE1, ADGRE2, ADGRE5, ADGRG1, ADH4, ADIPOQ, ADM, AFAP1, AFM, AFP, AGER, AGR2, AGRN, AGT, AGXT, AHCY, AHNAK, AHNAK2, AHSG, AIF1, AIF1L, AK1, AK2, AKR1B1, AKR1C4, AKR7L, AKT3, ALCAM, ALDH1A1, ALDH3A1, ALDH5A1, ALPP, AMBN, AMBP, AMIGO1, AMIGO2, AMN, AMOTL2, AMPD3, AMY2A, AMY2B, ANG, ANGPT1, ANGPT2, ANGPTL1, ANGPTL2, ANGPTL3, ANGPTL4, ANGPTL7, ANKMY2, ANKRD54, ANPEP, ANXA1, ANXA10, ANXA11, ANXA2, ANXA3, ANXA5, AOC1, AOC3, AP1G2, AP3B1, APBB1IP, APCS, APEX1, APOA1, APOA2, APOA4, APOBR, APOC1, APOD, APOE, APOF, APOH, APOL1, APOM, APP, APPL2, ARB2A, AREG, ARFIP1, ARG1, ARG2, ARHGAP25, ARHGAP45, ARHGEF10, ARHGEF5, ARL2BP, ARSA, ARSB, ART3, ART5, ASAH1, ASAH2, ASGR1, ASGR2, ASPN, ASPSCR1, ASRGL1, ATOX1, ATP5IF1, ATP6V1G2, ATRAID, ATRN, ATXN10, ATXN3, AXIN1, AXL, AZU1, B3GNT7, B4GALT1, B4GAT1, BACC1, BACH1, BAG3, BAIAP2, BAMBI, BANK1, BCAM, BCAN, BCAT1, BCHE, BCL2L15, BCR, BDNF, BGLAP, BID, BIN2, BIRC2, BLMH, BLNK, BLVRB, BMP10, BMP6, BMPER, BNIP3L, BOC, BOLA1, BPIFA2, BPIFB1, BPIFB2, BRSK2, BSG, BST1, BST2, BTC, BTD, BTN1A1, BTN2A1, BTN3A2, C1QA, C1QL2, C1QTNF1, C1QTNF5, C1QTNF6, C1QTNF9, C1R, C1RL, C1S, C1orf116, C1orf56, C2, C2CD2L, C2orf69, C3, C4BPB, C5, C6orf58, C7, C8B, C9, CA1, CA11, CA12, CA13, CA14, CA2, CA3, CA4, CA5A, CA6, CA9, CACNB3, CACYBP, CALB1, CALB2, CALCA, CALCB, CALCOCO1, CALCOCO2, CAMKK1, CANT1, CAPG, CAPS, CARHSP1, CASP1, CASP10, CASP3, CASP7, CASP8, CASP9, CAT, CBLIF, CBLN4, CBS, CC2D1A, CCDC134, CCDC50, CCDC80, CCER2, CCL11, CCL13, CCL14, CCL15, CCL16, CCL17, CCL18, CCL19, CCL2, CCL20, CCL21, CCL22, CCL23, CCL24, CCL25, CCL26, CCL27, CCL28, CCL3, CCL4, CCL5, CCL7, CCL8, CCN1, CCN2, CCN3, CCN4, CCN5, CCND2, CCS, CD101, CD109, CD14, CD160, CD163, CD164, CD164L2, CD1C, CD2, CD200, CD200R1, CD207, CD209, CD22, CD226, CD244, CD248, CD27, CD274, CD276, CD28, CD2AP, CD300A, CD300C, CD300E, CD300LF, CD300LG, CD302, CD33, CD34, CD36, CD38, CD4, CD40, CD46, CD48, CD5, CD55, CD58, CD59, CD5L, CD6, CD63, CD69, CD7, CD70, CD72, CD74, CD79B, CD80, CD83, CD84, CD8A, CDA, CDC27, CDCP1, CDH1, CDH15, CDH17, CDH2, CDH23, CDH5, CDH6, CDHR1, CDHR2, CDHR5, CDKN1A, CDNF, CDSN, CEACAM1, CEACAM16, CEACAM19, CEACAM20, CEACAM21, CEACAM5, CEACAM6, CEACAM8, CEBPB, CELA2A, CELA3A, CELSR2, CEMIP2, CENPF, CEP112, CEP152, CEP170, CEP20, CEP43, CEP85, CERT1, CES1, CES2, CES3, CETN3, CFB, CFC1, CFD, CFH, CFHR2, CFHR4, CFHR5, CFI, CGA, CGREF1, CHAC2, CHAD, CHCHD10, CHCHD6, CHGA, CHGB, CHI3L1, CHIT1, CHL1, CHLSN, CHMP1A, CHMP6, CHRDL2, CIAPIN1, CILP, CIT, CKAP4, CLC, CLEC10A, CLEC11A, CLEC12A, CLEC14A, CLEC1A, CLEC1B, CLEC3B, CLEC4A, CLEC4C, CLEC4D, CLEC4G, CLEC4M, CLEC5A, CLEC6A, CLEC7A, CLGN, CLIC5, CLIP2, CLMP, CLPS, CLSTN2, CLSTN3, CLUL1, CMC1, CNDP1, CNP, CNPY4, CNTN1, CNTN2, CNTN3, CNTN4, CNTN5, CNTNAP2, CNTNAP4, COCH, COL15A1, COL18A1, COL1A1, COL24A1, COL28A1, COL2A1, COL3A1, COL4A1, COL5A1, COL6A3, COL9A1, COLEC12, COMMD1, COMP, COMT, COQ7, CPA1, CPA2, CPA4, CPB1, CPB2, CPE, CPM, CPOX, CPPED1, CPQ, CPTP, CPVL, CPXM1, CPXM2, CR1, CR2, CRACR2A, CRADD, CREG1, CRELD1, CRELD2, CRH, CRHBP, CRIM1, CRIP2, CRIPTO, CRISP2, CRISP3, CRNN, CRTAC1, CRTAM, CRYBB1, CRYBB2, CRYGD, CRYM, CRYZL1, CSF1, CSF1R, CSF2, CSF2RB, CSF3, CSF3R, CSPG4, CST1, CST3, CST5, CST6, CST7, CSTB, CTBS, CTF1, CTHRC1, CTRB1, CTRC, CTRL, CTSB, CTSC, CTSD, CTSF, CTSH, CTSL, CTSO, CTSS, CTSV, CTSZ, CWC15, CX3CL1, CXADR, CXCL1, CXCL10, CXCL11, CXCL12, CXCL13, CXCL14, CXCL16, CXCL17, CXCL5, CXCL6, CXCL8, CXCL9, CYB5R2, CYTL1, DAG1, DAPK2, DAPP1, DARS1, DBH, DBI, DBN1, DBNL, DCBLD2, DCC, DCN, DCTD, DCTPP1, DCXR, DDAH1, DDC, DDHD2, DDI2, DDR1, DDT, DECR1, DFFA, DGCR6, DKK1, DKK3, DKK4, DKKL1, DLK1, DLL1, DMP1, DNAJA4, DNAJB1, DNAJB14, DNAJB6, DNAJC21, DNAJC6, DNER, DNM1, DNMBP, DNPEP, DNPH1, DOC2B, DOK2, DPEP1, DPEP2, DPP10, DPP4, DPP6, DPP7, DPT, DPY30, DRAXIN, DRC8, DSC2, DSCAM, DSG2, DSG3, DSG4, DTD1, DTX3, DTYMK, DUSP29, DXO, DYNLT1, EBAG9, EBI3, ECE1, ECHDC3, ECHS1, ECI2, ECM1, EDAR, EDDM3B, EDIL3, EDN1, EFCAB14, EFEMP1, EFHD1, EFNA1, EFNA4, EGF, EGFL7, EGFLAM, EGFR, EGLN1, EHBP1, EHD3, EIF2AK2, EIF2AK3, EIF4G3, EIF5, ELAC1, ELN, ELOA, ENAH, ENDOU, ENG, ENO1, ENO2, ENO3, ENPEP, ENPP2, ENPP5, ENPP6, ENPP7, ENSA, ENTPD2, ENTPD5, ENTPD6, ENTR1, EPGN, EPHA1, EPHA2, EPHA4, EPHB4, EPHB6, EPHX2, EPO, EPS8L2, ERBB2, ERBB3, ERBB4, ERC2, EREG, ERI1, ERMAP, ERN1, ERP44, ESAM, ESM1, ESYT2, EVI5, EXTL1, EZR, F10, F11, F11R, F12, F13B, F2, F2R, F7, FABP1, FABP2, FABP3, FABP4, FABP5, FABP6, FABP9, FADD, FAM13A, FAM171B, FAM20A, FAM3B, FAM3C, FAM3D, FAP, FARSA, FAS, FASLG, FBLN2, FBN2, FBP1, FCAMR, FCAR, FCER1A, FCER2, FCGR2A, FCGR2B, FCN1, FCN2, FCRL1, FCRL2, FCRL3, FCRL5, FCRL6, FCRLB, FDX1, FES, FETUB, FGA, FGF2, FGF21, FGF23, FGF5, FGFBP1, FGFBP2, FGFBP3, FGFR2, FGFR4, FGL1, FGR, FHIT, FIS1, FKBP1B, FKBP4, FKBP5, FKBP7, FKBPL, FLRT2, FLT1, FLT3, FLT4, FN1, FNDC1, FNTA, FOLH1, FOLR1, FOLR2, FOLR3, FOXJ3, FOXO1, FRZB, FSHB, FST, FSTL1, FSTL3, FTCD, FUCA1, FUOM, FURIN, FUT1, FUT8, FXN, FXYD5, GAL, GALNT10, GALNT2, GALNT3, GALNT5, GALNT7, GART, GAS2, GAS6, GASK1A, GATD3, GBP2, GBP4, GC, GCHFR, GCLM, GDF15, GDNF, GFAP, GFER, GFRA1, GFRA2, GFRA3, GFRAL, GGACT, GGCT, GGH, GGT1, GGT5, GHR, GHRL, GIMAP7, GIMAP8, GIP, GIPC2, GIPC3, GIT1, GLB1, GLO1, GLRX, GLRX5, GLT8D2, GM2A, GMFG, GMPR, GMPR2, GNAS, GNLY, GNPDA1, GNPDA2, GOLGA3, GOLM2, GORASP2, GP1BA, GP1BB, GP2, GP5, GP6, GPA33, GPC1, GPC5, GPD1, GPHA2, GPIHBP1, GPNMB, GPR15LG, GPR37, GPRC5C, GRAP2, GRHPR, GRIK2, GRK5, GRN, GRP, GRPEL1, GSN, GSR, GSTA1, GSTA3, GSTP1, GSTT2B, GUCA2A, GUSB, GYS1, GZMA, GZMB, GZMH, HADH, HAGH, HAVCR1, HAVCR2, HBEGF, HBQ1, HBZ, HCLS1, HDDC2, HDGF, HDGFL2, HEBP1, HEG1, HEPACAM2, HEXIM1, HGF, HGFAC, HIP1R, HLA-A, HLA-DRA, HLA-E, HMCN2, HMOX1, HMOX2, HNMT, HPCAL1, HPGDS, HPSE, HRC, HRG, HS1BP3, HS3ST3B1, HS6ST1, HSBP1, HSD17B14, HSDL2, HSPA1A, HSPA2, HSPB1, HSPG2, HYAL1, HYOU1, ICAM1, ICAM2, ICAM3, ICAM4, ICAM5, ICOSLG, IDI2, IDO1, IDUA, IFI30, IFIT3, IFNAR1, IFNGR1, IFNGR2, IFNL1, IFNLR1, IGDCC4, IGF1R, IGF2R, IGFBP1, IGFBP2, IGFBP3, IGFBP4, IGFBP6, IGFBP7, IGFBPL1, IGHMBP2, IGSF21, IGSF3, IGSF8, IL10, IL10RA, IL10RB, IL12B, IL12RB1, IL15RA, IL16, IL17C, IL17D, IL17F, IL17RA, IL17RB, IL18, IL18BP, IL18R1, IL19, IL1R1, IL1R2, IL1RAP, IL1RN, IL20RA, IL20RB, IL22, IL22RA1, IL27, IL2RA, IL31RA, IL32, IL33, IL33R, IL34, IL36A, IL36G, IL36R, IL4R, IL5RA, IL6R, IL6ST, IL7, IL7R, IMMT, IMPA1, ING1, INHBB, INHBC, INPP1, INPP5D, INSL3, INSL4, INSL5, INSR, IPCEF1, IQGAP2, IRAK4, ISLR2, ISM1, IST1, ITGA11, ITGA2, ITGA5, ITGA6, ITGAL, ITGAM, ITGAV, ITGB2, ITGB5, ITGB6, ITGB7, ITGBL1, ITIH1, ITIH3, ITIH4, ITIH5, ITPA, ITPR1, JAM2, JAM3, JPT2, KCTD5, KDR, KEL, KHK, KIAA0319, KIF1C, KIFBP, KIR2DL2, KIR2DS4, KIR3DL2, KIRREL2, KIT, KITLG, KLB, KLK1, KLK10, KLK12, KLK13, KLK14, KLK15, KLK3, KLK4, KLK6, KLK7, KLK8, KLKB1, KLRB1, KLRD1, KLRF1, KLRK1, KRT18, KRT19, KRT5, KYAT1, KYNU, LACRT, LACTB2, LAG3, LAIR1, LAIR2, LAMA4, LAMB1, LAMP3, LAT, LATS1, LAYN, LBP, LCAT, LCN15, LCN2, LCP1, LDLR, LDLRAP1, LECT2, LEFTY2, LEP, LEPR, LGALS1, LGALS3, LGALS3BP, LGALS4, LGALS8, LGALS9, LGMN, LHB, LHPP, LIF, LIFR, LILRA2, LILRA3, LILRA5, LILRA6, LILRB1, LILRB2, LILRB4, LILRB5, LIPF, LMNB2, LMOD1, LONP1, LPA, LPCAT2, LPL, LPO, LRCH4, LRG1, LRIG1, LRIG3, LRP1, LRP11, LRPAP1, LRRC25, LRRC37A2, LRRC38, LRRFIP1, LRRN1, LSP1, LTA, LTA4H, LTB, LTBP2, LTBP3, LTBR, LUZP2, LXN, LY6D, LY75, LY9, LY96, LYAR, LYPD3, LYPD8, LYSMD3, LYVE1, LYZL2, LZTFL1, M6PR, MAD1L1, MAMDC2, MAMDC4, MAN1A2, MAN2B2, MANF, MANSC1, MANSC4, MAP2, MAP2K1, MAP4K5, MAPK13, MAPK9, MAPKAPK2, MARCO, MASP1, MATN2, MATN3, MAVS, MAX, MBL2, MCAM, MCEE, MCEMP1, MCFD2, MDGA1, MDH1, MDK, MECR, MEGF10, MEGF11, MEGF9, MELTF, MEP1A, MEP1B, MEPE, MERTK, MET, METAP1D, METAP2, MFAP4, MFAP5, MFGE8, MGLL, MGMT, MIA, MIF, MILR1, MINDY1, MINK1, MITD1, MLN, MME, MMP1, MMP10, MMP12, MMP13, MMP3, MMP7, MMP8, MMP9, MMUT, MNDA, MOCS2, MOG, MPHOSPH8, MPI, MRC1, MRI1, MSLN, MSMB, MSR1, MSRA, MST1, MSTN, MTHFD2, MTHFSD, MTIF3, MTSS1, MTUS1, MUC13, MUC16, MUC2, MVK, MXRA8, MYBPC2, MYDGF, MYO9B, MYOC, MYOM2, MYOM3, MZB1, NAA80, NAAA, NADK, NAGA, NAGK, NAGPA, NAP1L4, NAPRT, NBL1, NBN, NCAM1, NCAM2, NCAN, NCF2, NCR1, NCR3LG1, NCS1, NECTIN2, NECTIN4, NELL1, NELL2, NEO1, NEXN, NFASC, NFATC1, NFE2, NFKB1, NFKBIE, NFU1, NGRN, NHERF1, NHERF2, NHLRC3, NID1, NID2, NINJ1, NIT1, NIT2, NME3, NMI, NMNAT1, NOS1, NOS2, NOS3, NOTCH1, NOTCH2, NOTCH3, NPC2, NPDC1, NPHS1, NPL, NPPB, NPPC, NPTX1, NPTX2, NPTXR, NPY, NRCAM, NRP1, NRP2, NRTN, NSFL1C, NT5C, NT5C3A, NT5E, NTF3, NTRK2, NTRK3, NUB1, NUCB2, NUDT15, NUDT16, NUDT2, NUDT5, NUMB, NXPH3, OBP2B, OCLN, ODAM, OGA, OGFR, OGN, OLFM4, OLR1, OMD, OMG, OMP, OPLAH, OPTC, ORM1, OSCAR, OSM, OSMR, OSTN, OTOA, OTUD7B, OXCT1, OXT, P4HB, PACS2, PADI2, PADI4, PAEP, PAFAH2, PAG1, PALM, PALM2AKAP2, PAM, PAMR1, PAPPA, PARD3, PARK7, PARP1, PAXX, PBK, PBLD, PBXIP1, PCBD1, PCBP2, PCDH1, PCDH12, PCDH17, PCDH7, PCDH9, PCDHB15, PCOLCE, PCSK7, PCSK9, PDCD1, PDCD1LG2, PDCD5, PDCD6, PDE5A, PDGFA, PDGFC, PDGFRA, PDGFRB, PDIA3, PDIA4, PDIA5, PDZD2, PDZK1, PEAR1, PEBP1, PECAM1, PECR, PENK, PEPD, PER3, PF4, PFKFB2, PGA4, PGD, PGF, PGLYRP1, PGLYRP2, PGLYRP4, PHACTR2, PHLDB1, PHYKPL, PI16, PI3, PIBF1, PIGR, PIK3AP1, PIK3IP1, PILRA, PILRB, PINLYP, PKD1, PKD2, PKLR, PKN3, PLA2G10, PLA2G15, PLA2G1B, PLA2G2A, PLA2G4A, PLA2G7, PLAT, PLAU, PLAUR, PLB1, PLCB2, PLEKHO1, PLG, PLIN1, PLIN3, PLSCR3, PLTP, PLXDC1, PLXDC2, PLXNA4, PLXNB2, PM20D1, PMM2, PMS1, PMVK, PNLIPRP1, PNLIPRP2, PNMA1, PODXL, PODXL2, POMC, PON1, PON2, PON3, POSTN, PPBP, PPCDC, PPIE, PPL, PPM1F, PPME1, PPP1R14A, PPP1R14D, PPP2R5A, PRAP1, PRCP, PRDX1, PRDX2, PRDX3, PRDX5, PRDX6, PRELP, PRG2, PRKAB1, PRKAR2A, PRKG1, PRND, PROC, PROCR, PROK1, PROS1, PRR4, PRRT3, PRSS2, PRSS22, PRSS27, PRSS53, PRSS8, PRTFDC1, PRTG, PRTN3, PSAP, PSAPL1, PSCA, PSMD5, PSMD9, PSME1, PSME2, PSMG3, PSMG4, PSRC1, PSTPIP2, PTGDS, PTGES2, PTGR1, PTH1R, PTN, PTPRB, PTPRC, PTPRF, PTPRH, PTPRK, PTPRM, PTPRN2, PTPRR, PTPRS, PTPRZ1, PTS, PVALB, PVR, PXDNL, PXN, PYDC1, PYY, PZP, QDPR, QPCT, QSOX1, RAB11FIP3, RAB2B, RAB44, RAB6A, RABEP1, RABEPK, RABGAP1L, RAD23B, RALB, RALY, RANBP1, RARRES1, RARRES2, RASSF2, RBKS, RBM17, RBP1, RBP2, RBP5, RBP7, RBPMS2, RECK, REEP4, REG1A, REG1B, REG3A, REG3G, REG4, RELT, REN, RET, RETN, RGMA, RGMB, RHOC, RIDA, RIGI, RILPL2, RLN2, RNASE1, RNASE10, RNASE3, RNASE4, RNASE6, RNASEH2A, RNASET2, RNF149, RNF43, ROBO1, ROBO2, ROBO4, ROR1, RPA2, RPE, RPL14, RRM2, RRM2B, RSPO1, RSPO3, RTBDN, RTN4R, RWDD1, S100A11, S100A12, S100A13, S100A14, S100A16, S100A4, S100P, SAA4, SAMD9L, SAT2, SAXO6, SBSN, SCAMP3, SCARA5, SCARB2, SCARF1, SCARF2, SCG3, SCGB1A1, SCGB3A1, SCGB3A2, SCGN, SCLY, SCN4B, SCP2, SCPEP1, SCRG1, SCRN1, SCT, SDC1, SDC4, SDCCAG8, SDHB, SDK2, SEC31A, SEL1L, SELE, SELENOP, SELL, SELP, SELPLG, SEMA3F, SEMA4C, SEMA4D, SEMA6C, SEMA7A, SEPTIN8, SEPTIN9, SERPINA1, SERPINA11, SERPINA12, SERPINA3, SERPINA4, SERPINA5, SERPINA6, SERPINA9, SERPINB1, SERPINB5, SERPINB6, SERPINB8, SERPINB9, SERPINC1, SERPIND1, SERPINE1, SERPINE2, SERPINF1, SERPINF2, SERPING1, SERPINH1, SERPINI1, SERPINI2, SESTD1, SETMAR, SEZ6, SEZ6L, SEZ6L2, SF3B4, SFRP1, SFRP4, SFTPA1, SFTPA2, SFTPD, SGSH, SH2B3, SH3BP1, SH3GLB2, SHBG, SHH, SHISA5, SHMT1, SHPK, SIAE, SIGLEC1, SIGLEC10, SIGLEC5, SIGLEC6, SIGLEC7, SIGLEC8, SIGLEC9, SIL1, SIRPA, SIRPB1, SIRT2, SKAP1, SLA2, SLAMF1, SLAMF6, SLAMF7, SLAMF8, SLC16A1, SLC27A4, SLC39A14, SLC39A5, SLC4A1, SLIT2, SLITRK1, SLITRK6, SLMAP, SLURP1, SMAD1, SMAD3, SMAD5, SMOC1, SMOC2, SMPD1, SMPD3, SMPDL3A, SNAP25, SNAP29, SNCA, SNCG, SNED1, SNX15, SNX18, SNX2, SNX9, SOD2, SOD3, SORBS1, SORCS2, SORD, SORT1, SOST, SPAG1, SPARC, SPARCL1, SPESP1, SPINK1, SPINK2, SPINK4, SPINK5, SPINK6, SPINK8, SPINT1, SPINT2, SPINT3, SPOCK1, SPON1, SPON2, SPRED2, SPRR3, SPRY2, SPTLC1, SRP14, SSC4D, SSC5D, ST13, ST3GAL1, ST6GAL1, ST8SIA1, STAB2, STAMBP, STAT2, STC1, STC2, STK4, STX16, STX7, STX8, STXBP1, SUGP1, SULT1A1, SULT2A1, SUMF1, SUMF2, SUOX, SUSD1, SUSD2, SUSD4, SUSD5, SV2A, SWAP70, TACC3, TACSTD2, TAFA5, TALDO1, TANK, TARBP2, TBC1D17, TBC1D23, TBCA, TBCB, TBCC, TCL1A, TCN1, TCN2, TCOF1, TCTN3, TDP1, TDRKH, TEF, TEK, TEX101, TF, TFF1, TFF2, TFF3, TFPI, TFPI2, TFRC, TG, TGFA, TGFB1, TGFB2, TGFBI, TGFBR2, TGFBR3, TGM2, TGOLN2, THBD, THBS2, THBS4, THOP1, THPO, THSD1, THTPA, THY1, TIE1, TIGAR, TIGIT, TIMD4, TIMM10, TIMP2, TIMP3, TIMP4, TINAGL1, TIPE2, TJAP1, TK1, TLR3, TLR4, TMED8, TMEM106A, TMEM132A, TMPRSS11D, TMPRSS15, TMPRSS5, TNC, TNF, TNFAIP2, TNFAIP8, TNFRSF10A, TNFRSF10B, TNFRSF10C, TNFRSF11A, TNFRSF11B, TNFRSF12A, TNFRSF13B, TNFRSF13C, TNFRSF14, TNFRSF17, TNFRSF19, TNFRSF1A, TNFRSF1B, TNFRSF21, TNFRSF4, TNFRSF6B, TNFRSF8, TNFRSF9, TNFSF10, TNFSF11, TNFSF12, TNFSF13, TNFSF13B, TNFSF14, TNFSF8, TNIP1, TNN, TNR, TNXB, TOP2B, TOR1AIP1, TP53, TP53I3, TPK1, TPMT, TPP1, TPPP3, TPR, TPSAB1, TPSD1, TRAF2, TRDMT1, TREH, TREM2, TREML2, TRIM21, TRIM25, TRIM40, TRIM5, TRIM58, TSC22D1, TSPAN1, TSPAN15, TSPAN8, TSPYL1, TST, TTF2, TTR, TWF2, TXN, TXNDC15, TXNDC5, TXNDC9, TYMP, TYRO3, TYRP1, UBAC1, UBE2L6, UBXN1, ULBP2, UMOD, UNC5D, UPB1, UROD, UROS, USP28, USP8, UXS1, VAMP5, VAMP8, VASH1, VASN, VAT1, VAV3, VCAM1, VCAN, VCPKMT, VEGFA, VEGFB, VEGFC, VGF, VIT, VMO1, VNN1, VNN2, VPS4B, VSIG10, VSIG10L, VSIG2, VSIR, VSNL1, VSTM1, VSTM2L, VTI1A, VWA1, VWC2, VWC2L, VWF, WARS1, WASF1, WASF3, WASHC3, WFDC1, WFDC12, WFDC2, WFIKKN1, WFIKKN2, WIF1, WNT9A, WWP2, XCL1, XRCC4, YAP1, YES1, YJU2, YOD1, ZBP1, ZBTB16, ZBTB17, ZFYVE19, ZP3, ZPR1
